Source: Rummagene, which extracts columns of genes from supplementary tables. Genes are given as human symbols even where the study used another organism, and not in the table's order.

Genes (25): MYO1A MYO7A KCNQ4 TBC1D24 GJB2 GRHL2 DIAPH1 DSPP SLC17A8 COL11A2 MYH14 CCDC50 P2RX2 TJP2 MYO6 POU4F3 SIX1 TECTA MYH9 COCH TMC1 GJB3 WFS1 TNC GJB6
Column: 40246_2017_107_MOESM1_ESM.docx-0-GEN

Genes (23): GJB3 CCDC50 GRHL2 POU4F3 KCNQ4 DIAPH1 MYH9 MYH14 TJP2 GJB2 TBC1D24 MYO1A MYO6 SLC17A8 P2RX2 COL11A2 GJB6 TMC1 TNC SIX1 COCH DSPP MYO7A
Column: 40246_2017_107_MOESM1_ESM.docx-0-DISEASE

Genes (5): MTMR14 BIN1 RYR1 DNM2 MYF6
Column: 40246_2017_107_MOESM1_ESM.docx-1-GEN

Paper: PMC5441048
